Paper: PMC7534286
Source: Rummagene, which extracts columns of genes from supplementary tables. Genes are given as human symbols even where the study used another organism, and not in the table's order.

Column: IPHB_58_1814356.nxml--Expression_Level
Caption: inflammatory genes involved in TNF pathway in SH-SY5Y cell lines that were given in **Table 4**  The effects of the pure secondary metabolites at the dose of EC10 on the expression levels of inflammatory genes involved in TNF pathway in SHSY-5Y cell lineGene(26 µM)CCL5CXCL9CXCL10HIF1AIL6NFKBTNF-α
Genes (5): CCL5, CXCL10, CXCL9, HIF1A, IL6
